Paper: PMC9724432
Source: Rummagene, which extracts columns of genes from supplementary tables. Genes are given as human symbols even where the study used another organism, and not in the table's order.

Column: 12967_2022_3795_MOESM3_ESM.xlsx-UMAP_monocle2_time_DEG_genes_fi-Unnamed_3
Caption: significant cell state and the trajectory ordering gene set (Fig. 4D and Additional file **3**)  Additional file 3: Table S1. Information of SMC cell fate leaders
Genes (1670): ABCA10, ABCA6, ABCA8, ABCA9, ABCC9, ABI3BP, ABLIM1, ABRA, ABRACL, ACAN, ACE2, ACKR1, ACKR3, ACKR4, ACOT7, ACP5, ACSL4, ACSM3, ACTA1, ACTA2, ACTC1, ACTG2, ACTN1, ACTN2, ACTN4, ACVRL1, ADA, ADAMTS1, ADAMTS16, ADAMTS19, ADAMTS4, ADAMTS5, ADAMTS8, ADAMTS9, ADAMTSL2, ADAMTSL4, ADAP2, ADD3, ADGRD1, ADGRE2, ADGRF5, ADGRL4, ADH1B, ADH1C, ADH4, ADIRF, ADISSP, ADM, ADRA2A, ADRB2, ADSS1, AEBP1, AGT, AGTR1, AGTR2, AHNAK2, AIF1, AIF1L, AKAP1, AKAP12, AKR1B15, AKR1C1, AKR1C2, AKR1C3, ALCAM, ALDH1A1, ALDH1A2, ALDH1A3, ALDH1B1, ALDH2, ALKAL2, ALOX5AP, ALPL, ANGPT2, ANGPT4, ANGPTL1, ANGPTL2, ANGPTL4, ANGPTL5, ANGPTL7, ANK2, ANKH, ANKRD1, ANKRD45, ANTXR1, ANXA3, ANXA8L1, AOC3, AOPEP, AOX1, APCDD1, APCDD1L, APLNR, APOA1, APOC1, APOD, APOE, APOL1, APOL3, APOL4, APOLD1, AQP1, AQP2, AQP3, AQP5, AREG, ARHGAP15, ARHGAP18, ARHGEF9, ARID5A, ARID5B, ARL4C, ARL4D, ARL9, ARPP21, ARRDC2, ARRDC3, ART3, ART4, ASAH1, ASCL2, ASIC4, ASPN, ASS1, ATF3, ATF5, ATOH8, ATP1A2, ATP1B1, ATP1B2, ATP8B4, AVPR1A, B3GNT7, B4GALT1, BAG2, BAMBI, BANK1, BASP1, BATF2, BATF3, BCAM, BCAT1, BCHE, BCL3, BDKRB1, BDKRB2, BDNF, BEX1, BEX2, BEX5, BGN, BHLHE40, BHLHE41, BHMT, BICC1, BIRC3, BIRC5, BMP2, BMP4, BMP5, BMP8B, BOC, BRINP1, BRSK2, BST2, BTG2, BTK, BTNL9, C11orf96, C12orf75, C14orf180, C16orf89, C17orf58, C19orf33, C1QA, C1QB, C1QC, C1QTNF12, C1QTNF3, C1QTNF4, C1R, C1S, C1orf162, C1orf21, C1orf56, C2, C3, C3orf80, C5AR1, C5orf46, C6, C7, CA2, CA3, CADM2, CADM3, CALD1, CAMK2G, CAMK2N1, CAMP, CAP2, CAPG, CAPN6, CASQ2, CAV1, CAVIN2, CBARP, CBLB, CBLN1, CBR3, CC2D1A, CCDC102B, CCDC146, CCDC3, CCDC68, CCDC71L, CCDC80, CCL11, CCL13, CCL14, CCL18, CCL19, CCL2, CCL21, CCL26, CCL3L3, CCL4, CCL4L2, CCL5, CCL8, CCM2L, CCN1, CCN2, CCN5, CCND1, CCNL1, CCR7, CD14, CD151, CD163, CD2, CD200, CD209, CD24, CD248, CD34, CD36, CD37, CD38, CD3D, CD3E, CD3G, CD44, CD52, CD55, CD68, CD69, CD7, CD70, CD74, CD79A, CD82, CD83, CD86, CD8B, CD9, CDA, CDC42EP2, CDC42EP3, CDC42EP4, CDC42SE1, CDH11, CDH13, CDH19, CDH2, CDH6, CDHR4, CDK15, CDKN1A, CDKN2A, CDKN3, CDO1, CEBPB, CEBPD, CEMIP, CENPE, CENPF, CENPW, CERCAM, CES1, CFAP57, CFAP90, CFB, CFD, CFH, CFHR1, CFHR3, CFI, CFL2, CH25H, CHCHD10, CHI3L1, CHI3L2, CHL1, CHMP4C, CHODL, CHPF, CHRDL1, CHRDL2, CHST1, CHST6, CHST7, CHSY3, CILP, CILP2, CIMAP1B, CITED1, CITED2, CKB, CKS2, CLDN1, CLDN11, CLDN5, CLEC10A, CLEC11A, CLEC12A, CLEC14A, CLEC18A, CLEC18B, CLEC2B, CLEC3A, CLEC3B, CLEC4E, CLIC3, CLIC5, CLMN, CLSTN3, CLU, CMKLR1, CMKLR2, CMTM3, CNFN, CNGA1, CNN1, CNTFR, CNTN4, COCH, COL10A1, COL12A1, COL13A1, COL14A1, COL15A1, COL18A1, COL1A1, COL1A2, COL21A1, COL28A1, COL3A1, COL4A1, COL4A2, COL4A3, COL4A4, COL6A3, COL7A1, COL8A1, COL8A2, COL9A2, COL9A3, COLEC11, COLEC12, COLGALT2, COMP, CORO1A, COTL1, COX4I2, COX6A2, COXFA4, COXFA4L2, CP, CPAMD8, CPB1, CPD, CPM, CPNE4, CPVL, CPXM1, CPXM2, CRABP1, CRABP2, CREB3L1, CREB5, CRELD2, CREM, CRHBP, CRIM1, CRIP1, CRIP2, CRISPLD1, CRISPLD2, CRLF1, CRTAC1, CRYAB, CRYM, CSDC2, CSF1, CSF3, CSPG4, CSRNP1, CSRP1, CSRP2, CST6, CST7, CSTA, CTAG2, CTH, CTHRC1, CTNNB1, CTSC, CTSD, CTSH, CTSK, CTSS, CTSW, CTSZ, CX3CL1, CXCL1, CXCL10, CXCL12, CXCL14, CXCL16, CXCL2, CXCL3, CXCL8, CXCR4, CXXC5, CYBB, CYFIP2, CYGB, CYP19A1, CYP1B1, CYP26B1, CYP4B1, CYSLTR1, CYTL1, CYYR1, DAAM1, DAB1, DAB2, DACT2, DAPL1, DBN1, DCLK1, DCN, DDB2, DDIT4, DDIT4L, DEFB1, DEPP1, DEPTOR, DERL3, DES, DGKI, DHCR7, DHRS3, DHRS9, DIAPH3, DIO2, DKK1, DKK3, DLL1, DLX3, DLX5, DMKN, DMPK, DNAJB1, DNAJB4, DNAJB5, DNAJB9, DNAJC27, DNASE1L3, DOCK2, DOK5, DPT, DPYSL3, DRC12, DSP, DSTN, DUOX2, DUSP1, DUSP2, DUSP26, DUSP4, DUSP5, DUSP6, DYSF, ECEL1, ECM1, ECRG4, EDIL3, EDNRA, EDNRB, EFCC1, EFEMP1, EFHD1, EFNA1, EFNB1, EGFL6, EGFL7, EGFLAM, EGR1, EGR2, EGR3, ELAPOR1, ELN, EMB, EMCN, EMILIN1, EMILIN3, EMP1, EMP3, ENAH, ENC1, ENG, ENO3, ENPEP, ENPP1, ENPP2, ENPP5, ENTPD1, ENTPD2, ENTPD3, EPDR1, EPHX1, EPPK1, ERBB3, ERG, ERRFI1, ESAM, ETS2, ETV4, EVI2B, F10, F13A1, F2R, F2RL1, F3, FABP3, FABP4, FABP5, FAIM2, FAM107A, FAM107B, FAM13C, FAM162B, FAM180A, FAM180B, FAM20A, FAM20C, FAM241A, FAM43A, FAP, FBLIM1, FBLN1, FBLN2, FBLN5, FBN1, FBXL13, FBXO2, FBXO32, FCER1G, FCGBP, FCGR2A, FCGR2B, FCGR3A, FDXR, FFAR2, FFAR3, FGF1, FGF18, FGF7, FGF9, FGFBP2, FGFR4, FGL2, FGR, FHL1, FHL2, FHL5, FIBIN, FILIP1, FILIP1L, FITM1, FJX1, FKBP10, FKBP11, FKBP5, FLNA, FLRT2, FMO2, FMO3, FMOD, FN1, FNDC4, FOLR2, FOS, FOSB, FOSL1, FOXS1, FPR1, FRMD1, FRMD4A, FRZB, FSCN1, FSIP2, FST, FSTL1, FSTL3, FXYD5, FXYD6, FZD2, G0S2, GABRA4, GADD45A, GADD45B, GADD45G, GAL, GALNT15, GAP43, GAS1, GAS6, GAS7, GASK1B, GCGR, GCH1, GDF10, GDF15, GEM, GFM1, GFPT2, GFRA1, GFRA2, GFRA3, GGT5, GIMAP1, GIMAP7, GJA1, GJA4, GJA5, GJB2, GLIPR1, GLRB, GLRX, GLUL, GMDS, GMFG, GMPR, GNG8, GNLY, GOLIM4, GPAT2, GPBAR1, GPC1, GPC3, GPC5, GPIHBP1, GPM6B, GPNMB, GPR183, GPR20, GPR34, GPR42, GPR68, GPRC5A, GPRC5C, GPX3, GPX8, GRB7, GREM1, GRIA2, GSN, GSTM5, GUCY1A1, GUCY1A2, GYPC, GZMA, GZMH, GZMK, GZMM, H1-0, H1-2, H2AC6, HACD1, HAND2, HAPLN1, HAPLN3, HAS1, HAS2, HBEGF, HBG2, HCFC1R1, HCRTR2, HCST, HES1, HES4, HEY1, HEYL, HGF, HHIP, HIC1, HIGD1B, HILPDA, HK1, HLA-B, HLA-DMA, HLA-DMB, HLA-DPA1, HLA-DPB1, HLA-DQA1, HLA-DQA2, HLA-DQB1, HLA-DRA, HLA-DRB1, HLA-DRB5, HMCN1, HMCN2, HMGA1, HMGB3, HNRNPH1, HOPX, HP, HPR, HRC, HRCT1, HRH2, HS3ST3B1, HSD11B1, HSD17B6, HSD3B7, HSPA1A, HSPA1B, HSPA2, HSPA5, HSPA8, HSPB1, HSPB3, HSPB6, HSPB7, HSPB8, HTR2B, HTRA1, HTRA3, HYAL2, ICAM1, ICAM2, ID1, ID2, ID3, ID4, IER2, IER3, IFI27, IFI30, IFI44L, IFI6, IFIT1, IFIT2, IFIT3, IFITM1, IFITM10, IGF1, IGF2, IGFBP2, IGFBP3, IGFBP4, IGFBP5, IGFBP6, IGSF6, IL11RA, IL13RA2, IL17B, IL1B, IL1R1, IL32, IL33, IL33R, IL34, IL4I1, IL6, IL7R, INHBA, INMT, INPP4B, INSR, INTS6, IP6K3, IQGAP2, IRAG1, IRF1, IRF8, IRX3, ISG15, ISLR, ISM1, ISYNA1, ITGA1, ITGA10, ITGA11, ITGA5, ITGA6, ITGA8, ITGB2, ITGB5, ITGBL1, ITIH3, ITIH4, ITIH5, ITLN1, ITM2A, ITM2C, ITPKC, JADE1, JAKMIP2, JCHAIN, JUN, JUNB, KALRN, KANK4, KAZALD1, KCNA5, KCNAB1, KCNB1, KCNE4, KCNIP1, KCNJ2, KCNJ8, KCNK15, KCNK17, KCNK6, KCNMA1, KCNMB1, KCNN3, KCNN4, KCNS3, KCNT2, KCTD12, KDELR3, KIAA0040, KIF5A, KIRREL3, KLF10, KLF2, KLF4, KLF5, KLF6, KLHL23, KLHL42, KLRB1, KLRC1, KLRD1, KPNA2, KRT16, KRT17, KRT18, KRT19, KRT222, KRT7, KRT8, KRT86, LAMA2, LAMA4, LAMB1, LAMB3, LAMC3, LAMP5, LAP3, LAPTM5, LBH, LBP, LCN6, LCP1, LDB3, LDLR, LDOC1, LEFTY2, LEPR, LFNG, LGI4, LGR6, LIF, LIFR, LIMCH1, LIMD2, LIPG, LMCD1, LMO7, LMOD1, LNP1, LOX, LOXL1, LOXL2, LOXL4, LPAR4, LPL, LPP, LRRC10B, LRRC17, LRRC32, LRRN3, LRRN4CL, LSAMP, LSP1, LST1, LTB, LTBP1, LTBP2, LTC4S, LUM, LXN, LY6E, LY6K, LYVE1, LYZ, MAB21L2, MAEL, MAFB, MAFF, MAL, MAMDC2, MAOB, MAP1B, MAP3K7CL, MAPDA, MARCKS, MARCKSL1, MARCO, MASP1, MATK, MATN2, MATN4, MBP, MCAM, MDFI, MDK, MEDAG, MEF2C, MEGF10, MEGF6, MEOX1, MEOX2, MEST, MFAP2, MFAP4, MFAP5, MFGE8, MFSD2A, MGARP, MGAT4C, MGP, MGST1, MIA, MICAL2, MID1, MID1IP1, MLLT11, MLPH, MMP11, MMP19, MMP2, MMP23B, MMRN1, MMRN2, MNDA, MOB2, MOXD1, MPZ, MRAP2, MRC1, MRGPRF, MROH8, MRPS6, MS4A4A, MS4A6A, MS4A7, MSC, MSMP, MSR1, MSRB3, MSX2, MT-ND6, MT1A, MT1E, MT1F, MT1G, MT1H, MT1M, MT1X, MT2A, MTHFD1L, MTHFD2, MX1, MX2, MXRA5, MXRA8, MYC, MYH10, MYH11, MYH3, MYH9, MYL10, MYL6, MYL9, MYLIP, MYLK, MYO10, MYO18B, MYOC, MYOCD, MYOZ1, MYOZ2, MYRFL, MYZAP, MZB1, NAB2, NABP1, NAMPT, NANOS1, NAV1, NCF2, NCOR2, NEBL, NECAB1, NECTIN4, NEDD9, NEGR1, NELL2, NET1, NEXN, NFATC1, NFATC2, NFIL3, NFKB2, NFKBIE, NFKBIZ, NFYB, NGEF, NGF, NGFR, NHERF2, NHSL1, NIBAN1, NICOL1, NID2, NINJ1, NINJ2, NKAIN2, NKD2, NKG7, NMRK2, NNAT, NNMT, NOG, NOL3, NOTCH3, NOVA1, NOVA2, NPC2, NPPC, NPR1, NPTX2, NPY1R, NPY2R, NQO1, NR1D1, NR2F1, NR4A1, NR4A2, NR4A3, NRG1, NRGN, NRIP2, NRP2, NRXN1, NRXN3, NT5DC2, NTF3, NTM, NTN4, NTNG1, NTRK2, NTRK3, NUAK1, NUCB2, NUPR2, NXPH4, OAF, OAS1, OASL, OCIAD2, OGN, OLFM2, OLFML2A, OLFML2B, OLFML3, OMD, OMG, OR51E1, OSGIN1, OSR1, OSR2, OXTR, P2RX1, P2RY14, P2RY6, P3H2, P4HA3, PADI2, PALLD, PALM, PALMD, PAMR1, PAPPA, PAPPA2, PARM1, PCDH1, PCDH10, PCDH17, PCDH7, PCDHB10, PCDHB14, PCDHB15, PCDHB4, PCDHB6, PCDHB7, PCDHGA10, PCDHGA7, PCDHGA9, PCK1, PCOLCE, PCOLCE2, PCP4, PCSK1, PCSK1N, PCSK2, PCSK5, PDE10A, PDE3B, PDE4B, PDGFA, PDGFC, PDGFD, PDGFRA, PDGFRL, PDK4, PDLIM1, PDLIM3, PDLIM4, PDLIM7, PDPN, PDZK1IP1, PEBP4, PECAM1, PEG10, PELO, PENK, PFN2, PGAM2, PGF, PGM2L1, PHGDH, PHKG1, PHLDA1, PHLDA2, PHLDA3, PHYHIP, PI15, PI16, PILRA, PIM1, PIM3, PKDCC, PLA2G2A, PLA2G5, PLAAT1, PLAAT4, PLAC8, PLAC9, PLAT, PLAU, PLAUR, PLBD1, PLCG2, PLCXD3, PLD4, PLIN2, PLK2, PLN, PLOD1, PLP1, PLPP3, PLPPR4, PLS3, PLSCR1, PLTP, PLVAP, PLXDC1, PLXDC2, PMAIP1, PMEPA1, PNLIPRP3, PODN, PODNL1, POMC, POPDC2, POSTN, PPARG, PPP1CB, PPP1R12A, PPP1R12B, PPP1R14A, PPP1R14B, PPP1R14C, PPP1R1B, PPP1R3C, PRCD, PRELP, PRF1, PRG4, PRKCB, PROCR, PRPH, PRRG3, PRRG4, PRSS23, PRSS35, PRUNE2, PRXL2A, PSAT1, PTCH1, PTGDS, PTGER1, PTGER3, PTGER4, PTGES, PTGFR, PTGFRN, PTGIR, PTGIS, PTGS1, PTGS2, PTHLH, PTN, PTP4A3, PTPN22, PTPRC, PTPRS, PTTG1, PTTG1IP, PTX3, PXDNL, PYCR1, PYHIN1, QPCT, QSOX1, RAB32, RAB37, RAET1G, RAMP1, RAMP2, RAMP3, RARRES1, RARRES2, RASD1, RASGEF1B, RASGRP2, RASL11B, RASL12, RASSF3, RASSF4, RBMS3, RBP4, RBP5, RBP7, RBPMS2, RCAN1, RCAN2, RCAN3, RCN3, RDH10, RELN, REM1, RERG, RERGL, RETREG1, RGCC, RGR, RGS1, RGS16, RGS2, RGS3, RGS4, RGS5, RHOB, RHOBTB3, RHOD, RILPL2, RIMS1, RIMS4, RIPOR3, RNASE1, RND3, RNF122, RNF152, RNF157, ROBO3, ROR1, RPL22L1, RPRML, RRAD, RSAD2, RSPO2, RSPO3, RSPO4, RTN1, RUNX1, RUNX3, S100A1, S100A10, S100A13, S100A16, S100A3, S100A4, S100A8, S100A9, S100B, S1PR2, S1PR3, SAA1, SAA2, SACK1D, SAMD11, SAMHD1, SAT1, SBSPON, SCARA3, SCARA5, SCG2, SCG5, SCGB3A2, SCGN, SCIN, SCN7A, SCRG1, SDC2, SDC4, SDF2L1, SEC14L2, SEL1L2, SELENOP, SEMA3A, SEMA3B, SEMA3C, SEMA4A, SEMA5A, SEMA5B, SERPINA1, SERPINA5, SERPINB2, SERPINB9, SERPIND1, SERPINE1, SERPINE2, SERPINF1, SERPINF2, SERPINI1, SERTAD1, SERTAD4, SFN, SFRP1, SFRP2, SFRP4, SFRP5, SGCA, SGCG, SGK1, SH2D2A, SH3BGR, SH3BGRL3, SHC4, SHISA3, SIGLEC15, SLA, SLC10A4, SLC12A2, SLC14A1, SLC16A3, SLC19A2, SLC1A7, SLC20A1, SLC22A3, SLC25A4, SLC26A4, SLC26A7, SLC2A1, SLC2A3, SLC2A4, SLC30A3, SLC38A11, SLC39A14, SLC39A8, SLC43A3, SLC4A4, SLC7A2, SLC7A4, SLC7A5, SLCO1C1, SLCO2A1, SLCO2B1, SLIT2, SLITRK4, SLMAP, SLN, SLPI, SMAD3, SMIM10, SMIM3, SMOC1, SMOC2, SMOX, SMTN, SMTNL2, SNAI1, SNAI2, SNCG, SNRNP200, SNX10, SOCS1, SOCS2, SOCS3, SOD2, SORBS2, SORT1, SOST, SOX10, SOX17, SOX18, SOX4, SOX8, SOX9, SPARC, SPEG, SPHK1, SPINK1, SPINK13, SPINK2, SPINT2, SPOCD1, SPOCK1, SPON1, SPON2, SPP1, SPRY1, SPRY2, SPSB1, SPTSSA, SRGN, SRPK3, SRPX, SRPX2, SRRM4, SSTR2, ST6GALNAC2, STAB1, STAT1, STC1, STEAP1, STEAP2, STEAP4, STK38L, STMN1, STRA6, STXBP6, SUCNR1, SUGCT, SULF1, SULF2, SUSD2, SUSD5, SVEP1, SVIL, SYCE1, SYNE2, SYNGR2, SYNPO, SYNPO2, SYT12, SYTL2, TAC1, TAGLN, TBX2, TBXA2R, TC2N, TCAP, TCEAL2, TCF21, TCIM, TCOF1, TDO2, TENM2, TENT5A, TENT5B, TES, TESC, TESPA1, TFF3, TFPI2, TGFB1, TGFB2, TGFB3, TGFBI, TGFBR2, TGFBR3, TGFBR3L, TGM1, TGM2, TH, THBD, THBS1, THBS2, THBS4, THEMIS2, THY1, TIMD4, TIMP1, TIMP3, TIMP4, TINAGL1, TIPARP, TKTL1, TM4SF1, TMEFF2, TMEM100, TMEM108, TMEM119, TMEM130, TMEM176A, TMEM176B, TMEM178A, TMEM200A, TMEM204, TMEM233, TMEM255A, TMEM37, TMEM45A, TMEM47, TMEM51, TMEM59L, TMEM74B, TMSB10, TMSB15A, TMT1B, TNC, TNFAIP2, TNFAIP3, TNFAIP6, TNFRSF11B, TNFRSF12A, TNFRSF21, TNFSF10, TNFSF13B, TNFSF14, TNMD, TNNC1, TNNT2, TNNT3, TNS1, TNXB, TOB1, TOP2A, TPD52L1, TPH1, TPM1, TPM2, TPPP3, TPSAB1, TPSB2, TRAF1, TRDN, TREM2, TRIB1, TRIB2, TRIB3, TRIL, TRIM36, TRIM47, TRMT9B, TRPC6, TSC22D1, TSC22D3, TSHZ2, TSKU, TSPAN12, TSPAN13, TSPAN2, TSPAN5, TSPAN7, TSPAN8, TSTD1, TTC39A, TTN, TTYH1, TUBA1C, TUBB2B, TUBB4A, TUSC3, TWIST2, TXNIP, TXNRD1, TYMP, TYMS, TYROBP, UACA, UAP1, UCHL1, UCP2, UGDH, UNC45B, UNC5B, UPP1, USP18, USP53, VAMP8, VASN, VCAM1, VCAN, VEGFA, VEGFD, VEPH1, VIPR1, VIT, VMO1, VSIG4, VSIR, VSNL1, VTN, VWA1, VWF, WARS1, WFDC1, WFDC2, WIF1, WIPF3, WNK2, WNT10B, WNT2, WNT2B, WNT6, WSCD2, WT1, XG, XPNPEP2, YWHAH, ZAP70, ZBTB16, ZC3H12A, ZFP36, ZFP36L2, ZMAT3, ZNF331, ZNF385A, ZNF385D

Column: 12967_2022_3795_MOESM4_ESM.xlsx-Additional_file_4-Table_S2_Information_of_mfuzz_gene_modules
Caption: genes based on the significant cell state and the trajectory ordering gene set (Fig. **4**)  Additional file 4: Table S2. Information of mfuzz gene modules
Genes (972): ABCA10, ABCA6, ABCA8, ABCA9, ABCC9, ABI3BP, ABLIM1, ACAN, ACSL4, ACTA2, ACTC1, ACTG2, ACTN1, ACTN2, ACTN4, ACVRL1, ADA, ADAMTS1, ADAMTS4, ADAMTS8, ADAMTS9, ADAMTSL2, ADAMTSL4, ADAP2, ADD3, ADH1C, ADISSP, ADM, ADRA2A, AEBP1, AGT, AGTR1, AHNAK2, AIF1L, AKAP1, AKAP12, AKR1C1, AKR1C3, ALDH1A1, ALDH1A2, ALDH1B1, ALDH2, ALKAL2, ALPL, ANGPT2, ANGPT4, ANGPTL1, ANGPTL2, ANGPTL4, ANGPTL5, ANGPTL7, ANK2, ANKH, ANTXR1, AOPEP, AOX1, APCDD1, APLNR, APOC1, APOD, APOE, APOL1, APOL3, APOL4, APOLD1, AQP1, ARHGAP15, ARHGEF9, ARID5A, ARID5B, ARL4D, ARRDC2, ARRDC3, ASAH1, ASPN, ATF3, ATOH8, ATP1A2, ATP1B1, ATP1B2, AVPR1A, B4GALT1, BAMBI, BASP1, BATF3, BCAM, BCHE, BCL3, BDKRB2, BEX2, BGN, BHLHE40, BHLHE41, BHMT, BICC1, BMP2, BOC, BRSK2, BST2, BTG2, C16orf89, C17orf58, C1QA, C1QB, C1QC, C1QTNF3, C1QTNF4, C1R, C1S, C1orf21, C1orf56, C2, C3, C5orf46, C6, C7, CA3, CADM3, CALD1, CAMK2G, CAMK2N1, CAP2, CAPG, CASQ2, CAV1, CBLB, CBLN1, CC2D1A, CCDC102B, CCDC3, CCDC80, CCL11, CCL13, CCL19, CCL2, CCL21, CCL3L3, CCL4, CCL8, CCN1, CCN2, CCN5, CCND1, CCNL1, CD151, CD200, CD248, CD34, CD36, CD38, CD44, CD55, CD68, CD74, CD82, CD9, CDA, CDC42EP2, CDC42EP3, CDC42EP4, CDC42SE1, CDH11, CDH13, CDH19, CDH2, CDH6, CDKN1A, CDO1, CEBPB, CEBPD, CERCAM, CES1, CFB, CFD, CFH, CFHR1, CFI, CFL2, CHCHD10, CHI3L1, CHI3L2, CHL1, CHMP4C, CHODL, CHPF, CHRDL1, CHRDL2, CILP, CITED2, CKB, CLDN1, CLDN11, CLEC11A, CLEC2B, CLEC3B, CLMN, CLU, CMKLR1, CMTM3, CNGA1, CNN1, CNTFR, CNTN4, COCH, COL13A1, COL14A1, COL15A1, COL18A1, COL1A1, COL21A1, COL3A1, COL4A1, COL4A2, COL4A3, COL4A4, COL6A3, COL8A1, COL9A3, COLEC11, COLEC12, COMP, COX4I2, COXFA4, COXFA4L2, CP, CPD, CPM, CPVL, CPXM2, CRABP2, CREB3L1, CRELD2, CRIM1, CRIP1, CRIP2, CRISPLD1, CRISPLD2, CRLF1, CRYAB, CSDC2, CSF1, CSPG4, CSRP1, CSRP2, CST6, CSTA, CTHRC1, CTNNB1, CTSC, CTSD, CTSH, CTSK, CTSZ, CX3CL1, CXCL1, CXCL12, CXCL14, CXCL2, CYFIP2, CYGB, CYP1B1, CYP26B1, CYP4B1, DAAM1, DAB2, DACT2, DBN1, DCLK1, DCN, DDIT4, DDIT4L, DEPP1, DES, DHCR7, DHRS3, DKK3, DMKN, DMPK, DNAJB1, DNAJB4, DNAJB5, DNAJB9, DOK5, DPT, DPYSL3, DSTN, DUSP1, DUSP26, DUSP6, ECEL1, ECM1, ECRG4, EDIL3, EDNRA, EDNRB, EFEMP1, EFHD1, EFNA1, EFNB1, EGFL6, EGFLAM, EGR1, EGR2, EGR3, EMILIN1, EMP1, EMP3, ENAH, ENG, ENPEP, ENPP1, ENPP5, ENTPD1, ENTPD3, EPDR1, EPHX1, ERRFI1, ESAM, ETS2, F10, F2R, F3, FABP3, FABP4, FABP5, FAIM2, FAM107A, FAM107B, FAM162B, FAM20A, FAM20C, FAM241A, FAM43A, FBLIM1, FBLN1, FBLN2, FBLN5, FBN1, FBXL13, FBXO2, FBXO32, FCER1G, FGF1, FGF18, FGF7, FGFBP2, FGL2, FHL1, FHL2, FHL5, FIBIN, FILIP1, FILIP1L, FJX1, FKBP10, FKBP11, FLNA, FLRT2, FMO2, FMO3, FN1, FOS, FOSB, FOXS1, FRZB, FSCN1, FST, FSTL1, FSTL3, FXYD6, FZD2, G0S2, GADD45A, GADD45B, GADD45G, GAP43, GAS1, GAS6, GAS7, GDF10, GEM, GFM1, GFPT2, GFRA1, GGT5, GJA1, GJA4, GJA5, GJB2, GLRB, GLRX, GLUL, GMDS, GMPR, GOLIM4, GPBAR1, GPC1, GPC3, GPC5, GPNMB, GPR183, GPR20, GPR68, GPRC5A, GPRC5C, GPX3, GPX8, GREM1, GRIA2, GSN, GSTM5, GUCY1A1, GYPC, H1-0, HAND2, HAPLN3, HAS1, HAS2, HCFC1R1, HES1, HES4, HEYL, HGF, HIC1, HIGD1B, HK1, HLA-B, HLA-DPA1, HLA-DRA, HLA-DRB1, HNRNPH1, HOPX, HP, HRC, HRCT1, HRH2, HSD11B1, HSD3B7, HSPA1A, HSPA2, HSPA5, HSPA8, HSPB1, HSPB3, HSPB6, HSPB7, HSPB8, HTR2B, HTRA1, HTRA3, ICAM1, ID1, ID2, ID4, IER2, IER3, IFI27, IFI44L, IFI6, IFITM1, IGF1, IGF2, IGFBP2, IGFBP3, IGFBP4, IGFBP5, IGFBP6, IL11RA, IL13RA2, IL17B, IL1R1, IL32, IL33, IL34, IL6, INHBA, INMT, INPP4B, INSR, INTS6, IRAG1, IRF1, ISLR, ISM1, ISYNA1, ITGA1, ITGA10, ITGA11, ITGA5, ITGA8, ITGB5, ITGBL1, ITIH3, ITIH5, ITLN1, ITM2A, ITM2C, ITPKC, JUN, JUNB, KALRN, KANK4, KCNA5, KCNAB1, KCNE4, KCNJ8, KCNK15, KCNK17, KCNMA1, KCNMB1, KCTD12, KDELR3, KLF10, KLF2, KLF4, KLF5, KLF6, KLHL23, KPNA2, KRT17, KRT18, KRT7, KRT8, LAMA2, LAMB1, LAP3, LBH, LBP, LDB3, LDOC1, LEFTY2, LEPR, LGI4, LGR6, LMCD1, LMOD1, LOX, LOXL1, LPP, LRRC17, LRRC32, LSAMP, LSP1, LTBP1, LTBP2, LTC4S, LUM, LXN, LY6E, MAFB, MAMDC2, MAOB, MAP1B, MARCKS, MARCKSL1, MASP1, MATN2, MBP, MCAM, MDFI, MDK, MEF2C, MEGF6, MEOX2, MEST, MFAP2, MFAP4, MFAP5, MFGE8, MGP, MGST1, MIA, MICAL2, MID1, MID1IP1, MLPH, MMP19, MMP2, MMP23B, MRAP2, MRGPRF, MRPS6, MSC, MSRB3, MSX2, MT1A, MT1F, MT1G, MT1M, MT1X, MT2A, MTHFD2, MX2, MXRA5, MXRA8, MYC, MYH10, MYH11, MYH9, MYL6, MYL9, MYLIP, MYLK, MYO10, MYOC, MYOCD, MYOZ1, NAMPT, NAV1, NCF2, NEGR1, NET1, NEXN, NFIL3, NFKBIZ, NFYB, NGF, NGFR, NHERF2, NIBAN1, NICOL1, NID2, NINJ1, NINJ2, NNMT, NOL3, NOTCH3, NOVA1, NPC2, NPR1, NPTX2, NPY1R, NQO1, NR1D1, NR4A1, NR4A2, NR4A3, NRGN, NRIP2, NRP2, NT5DC2, NTF3, NTM, NTN4, NTRK2, NTRK3, NUCB2, OAF, OCIAD2, OGN, OLFML2B, OLFML3, OMD, OR51E1, OSR1, OSR2, P4HA3, PALLD, PALM, PCDH1, PCDH7, PCOLCE, PCOLCE2, PCSK1N, PCSK5, PDE4B, PDGFA, PDGFC, PDGFD, PDGFRA, PDGFRL, PDK4, PDLIM1, PDLIM3, PDLIM4, PDLIM7, PDPN, PELO, PENK, PFN2, PGAM2, PGF, PHGDH, PHLDA1, PHLDA2, PHLDA3, PI16, PIM1, PIM3, PLA2G2A, PLA2G5, PLAT, PLAU, PLAUR, PLCG2, PLCXD3, PLK2, PLN, PLOD1, PLP1, PLS3, PLSCR1, PLTP, PLXDC1, PLXDC2, PMEPA1, PODN, PODNL1, POSTN, PPARG, PPP1CB, PPP1R12A, PPP1R12B, PPP1R14A, PPP1R3C, PRELP, PRG4, PROCR, PRPH, PRSS23, PRSS35, PRUNE2, PTGDS, PTGER1, PTGER3, PTGER4, PTGES, PTGFR, PTGFRN, PTGIR, PTGIS, PTN, PTP4A3, PTPRS, PTTG1IP, PTX3, PYCR1, QSOX1, RAB32, RAMP1, RAMP2, RARRES1, RARRES2, RASD1, RASGEF1B, RASGRP2, RASL11B, RASL12, RASSF3, RASSF4, RBMS3, RBPMS2, RCAN2, RCN3, RDH10, REM1, RERG, RERGL, RGS16, RGS2, RGS5, RHOB, RHOBTB3, RHOD, RILPL2, RIPOR3, RND3, RNF152, ROBO3, RRAD, RSPO3, RTN1, RUNX1, S100A10, S100A16, S100A4, S100A8, S100B, S1PR2, SAA1, SAA2, SAMD11, SAMHD1, SCARA3, SCARA5, SCN7A, SCRG1, SDC2, SDC4, SELENOP, SEMA3B, SEMA3C, SEMA5A, SEMA5B, SERPINA5, SERPINE1, SERPINE2, SERPINF1, SERPINF2, SERPINI1, SERTAD1, SFRP1, SFRP2, SFRP4, SGCA, SGCG, SGK1, SH3BGR, SH3BGRL3, SHISA3, SLC12A2, SLC14A1, SLC19A2, SLC1A7, SLC20A1, SLC22A3, SLC25A4, SLC2A1, SLC2A3, SLC2A4, SLC38A11, SLC39A14, SLC43A3, SLC7A2, SLC7A5, SLIT2, SLMAP, SLPI, SMAD3, SMOC1, SMOC2, SMTN, SNAI2, SNCG, SOCS3, SOD2, SORBS2, SORT1, SOST, SOX4, SOX8, SOX9, SPARC, SPEG, SPHK1, SPINT2, SPOCK1, SPON1, SPON2, SPP1, SPRY1, SPSB1, SRPK3, SRPX, SRPX2, SSTR2, STEAP1, STEAP2, STEAP4, STK38L, STMN1, STXBP6, SUCNR1, SULF1, SUSD2, SUSD5, SVEP1, SVIL, SYNE2, SYNGR2, SYNPO, SYNPO2, SYTL2, TAC1, TAGLN, TBX2, TBXA2R, TC2N, TCEAL2, TCIM, TENT5A, TENT5B, TESC, TGFB1, TGFB3, TGFBI, TGFBR2, TGFBR3, TGM2, THBS1, THBS2, THBS4, THY1, TIMP1, TIMP3, TIMP4, TINAGL1, TM4SF1, TMEM100, TMEM119, TMEM130, TMEM176A, TMEM176B, TMEM200A, TMEM204, TMEM45A, TMEM47, TMEM51, TMSB10, TNC, TNFAIP2, TNFAIP6, TNFRSF11B, TNFRSF12A, TNFRSF21, TNFSF10, TNFSF13B, TNFSF14, TNNC1, TNNT2, TNNT3, TNS1, TNXB, TOB1, TPM1, TPM2, TPPP3, TRIB1, TRIM36, TRIM47, TRPC6, TSC22D1, TSC22D3, TSHZ2, TSKU, TSPAN12, TSPAN2, TSPAN8, TUBA1C, TWIST2, TXNIP, TXNRD1, TYMP, UACA, UAP1, UCHL1, UGDH, UNC45B, USP53, VASN, VCAM1, VCAN, VEGFA, VEGFD, VIT, VSIR, VWA1, WFDC1, WFDC2, WNT2B, WNT6, WT1, XG, XPNPEP2, YWHAH, ZBTB16, ZC3H12A, ZFP36, ZFP36L2, ZNF331, ZNF385A, ZNF385D
